Gene lists read by software from the paper's tables and supplementary files (Rummagene). Names were converted to human gene symbols, whatever the organism studied; row order is not kept.

Genes (1824): A2M AAK1 ABCD4 ABHD11 ABHD17A ABHD17C ABHD3 ABI1 ABL2 ABRACL ACE ACKR3 ACO1 ACOT13 ACSL5 ACTG1 ACTN1 ACTN4 ACVRL1 ADA ADAM10 ADAM15 ADAMTS1 ADAMTS4 ADAMTS5 ADAMTS7 ADAMTS9 ADCY4 ADGRF1 ADGRF5 ADGRG1 ADGRL2 ADGRL4 ADH5 ADIRF ADM ADM5 AFAP1L1 AFDN AFF4 AGPAT1 AGPAT2 AGR2 AGRN AHDC1 AHNAK AHNAK2 AK3 AKAP13 AKAP8 AKAP9 AKIRIN1 AKR7A2 AKTIP ALCAM ALDH1A1 ALDH2 ALDH7A1 ALDOA ALKBH7 ALOX5AP ANAPC5 ANGPT2 ANGPTL2 ANKLE2 ANKRD1 ANKRD28 ANKRD36C ANKRD37 ANXA11 ANXA2 ANXA5 ANXA6 ANXA7 AOC3 AP1S2 AP2B1 AP2M1 AP2S1 APCDD1 APEX1 APLNR APLP2 APOL6 APOLD1 APP AQP1 ARC ARF3 ARF4 ARF6 ARGLU1 ARHGAP18 ARHGAP23 ARHGAP29 ARHGAP4 ARHGAP5 ARHGAP6 ARHGEF1 ARHGEF15 ARHGEF35 ARID5A ARID5B ARIH1 ARL15 ARL2 ARL4A ARL4C ARL5B ARL6IP5 ARPC1A ARPC1B ARPC5L ARRDC3 ASAH1 ASH1L ASRGL1 ATF3 ATF5 ATG101 ATG16L2 ATIC ATOX1 ATP11A ATP1A1 ATP1B1 ATP1B3 ATP2B4 ATP5F1B ATP5F1C ATP5F1E ATP5MC2 ATP5MC3 ATP5ME ATP5MF ATP5MG ATP5MJ ATP5PB ATP5PF ATP6V0B ATP8B1 ATRAID ATRX AURKAIP1 AXL B4GALT1 BAD BAG1 BAG6 BAIAP2L1 BAK1 BAX BAZ1B BAZ2B BBX BCAM BCAP29 BCAP31 BCAR3 BCKDK BCL6B BCLAF1 BDH2 BEX3 BGN BHLHE40 BHLHE41 BIRC6 BLVRB BMPR2 BNIP5 BOD1L1 BRD2 BRK1 BSG BTBD3 BTF3 BTG1 BTG2 BTNL9 C12orf75 C1QA C1QB C1QC C1R C1S C1orf54 C1orf56 C2CD4B C8orf33 CA2 CACYBP CALCRL CALD1 CALM1 CAMK2D CAMK2N1 CAMSAP2 CANX CAPG CAPN2 CAPN7 CAPZA2 CAPZB CARD19 CARD8 CARHSP1 CASP7 CAST CAV1 CAVIN1 CAVIN2 CAVIN3 CCDC124 CCDC186 CCDC25 CCDC50 CCDC85B CCL3 CCL3L3 CCL4 CCL4L2 CCM2L CCN2 CCNL1 CCNT1 CCNT2 CD151 CD163 CD164 CD200 CD24 CD276 CD2AP CD2BP2 CD320 CD34 CD44 CD46 CD47 CD55 CD59 CD63 CD68 CD69 CD74 CD82 CD83 CD9 CD93 CD99 CDA CDC123 CDC37 CDC42 CDC42EP3 CDC42EP4 CDC42EP5 CDC50A CDH1 CDH13 CDH5 CDIPT CDK11A CDK11B CDK2AP1 CDK4 CDK9 CDKN1A CDKN1C CDKN2A CEACAM5 CEACAM6 CEBPB CEBPD CEMIP2 CETP CFAP20 CFH CGN CHCHD10 CHLSN CHMP1B CHMP3 CHST1 CIB1 CIBAR1 CIRBP CITED2 CITED4 CKLF CKS2 CLASP1 CLDN3 CLDN4 CLDN5 CLDN7 CLEC14A CLIC4 CLK1 CLPP CLPTM1L CLSTN1 CLTC CMIP CMTM3 CNIH1 CNKSR3 CNN2 CNN3 CNPY2 COA4 COL12A1 COL15A1 COL18A1 COL1A1 COL1A2 COL3A1 COL4A1 COL4A2 COMMD7 COMT COPS6 COTL1 COX14 COX17 COX19 COX4I1 COX5A COX5B COX6A1 COX6C COX7A1 COX7B COX7C COX8A COXFA4 CPEB2 CPLX1 CPNE1 CPNE8 CPXM2 CRIM1 CRIP2 CRTAP CSDE1 CSGALNACT1 CSNK1A1 CSRNP1 CST3 CSTB CTDNEP1 CTDSPL2 CTHRC1 CTNNB1 CTNNBIP1 CTNNBL1 CTNND1 CTSA CTSB CTSD CTSL CTTNBP2NL CUBN CUEDC2 CUTA CX3CL1 CXCL1 CXCL12 CXCL2 CXCL8 CYB5A CYB5D1 CYB5R3 CYBB CYP1B1 CYP3A5 CYTH1 CYTH2 CYYR1 DAB2 DAD1 DARS1 DBN1 DBNL DCBLD1 DCBLD2 DCHS1 DCN DCTN2 DDAH2 DDIT3 DDIT4 DDOST DDX17 DDX24 DDX27 DDX3X DEK DENND11 DEPP1 DGKD DGKH DHRS7B DIAPH1 DIAPH2 DIPK1B DIPK2B DLC1 DLL1 DLL4 DNAJA1 DNAJA4 DNAJB14 DNAJB4 DNAJB6 DNAJC15 DNAJC7 DNTTIP1 DNTTIP2 DOCK4 DOCK6 DOCK9 DPYD DRAP1 DRC11 DSE DSG2 DSP DST DSTN DUSP1 DUSP2 DUSP23 DUSP5 DUSP6 DYNC1H1 DYNLT1 EAPP ECE1 ECHDC1 ECSCR EDIL3 EDN1 EDNRB EEF1A1 EEF1B2 EEF1D EFCAB14 EFEMP2 EFNA1 EFNB1 EFNB2 EFR3A EGFL7 EGLN3 EGR1 EGR3 EGR4 EHD4 EI24 EID1 EIF3A EIF3E EIF3F EIF3I EIF3K EIF4A1 EIF4A3 EIF4EBP1 EIF4G2 EIF5A EIF6 ELF1 ELF3 ELK3 ELMO1 ELOB EMC1 EMC3 EMCN EMP1 EMP3 ENC1 ENG ENO1 ENPP2 ENTPD1 EOGT EP400 EPAS1 EPCAM EPHB4 EPHX1 EPS8 EPS8L1 ERBB3 ERC1 ERF ERG ERGIC1 ERGIC2 ERLEC1 ERRFI1 ESAM ESM1 ETFB ETS1 ETS2 ETV3 EVA1B EXOC3L1 EXOC3L2 EXOSC4 EXOSC6 EZR F2RL3 FABP4 FABP5 FAM107A FAM107B FAM110D FAM133B FAM167B FAM241A FAM3C FAM43A FAM89A FAM89B FAM91A1 FBLIM1 FBLN5 FBN1 FBXL3 FBXO32 FCER1G FCGR1A FCGR2A FCGR3A FCN3 FDPS FGD5 FHL2 FIBP FILIP1 FILIP1L FIS1 FKBP1A FKBP8 FKBP9 FLNA FLNB FLOT1 FLOT2 FLT1 FMNL3 FNBP4 FOLH1 FOLR2 FOS FOSB FOSL1 FOXD1 FOXO3 FOXQ1 FRMD4B FRMD8 FSCN1 FSTL1 FTH1 FTL FURIN FXYD5 FXYD6 FYN FZD4 G0S2 G3BP1 G6PC3 GABARAPL2 GABRD GADD45A GADD45B GADD45G GADD45GIP1 GALE GALNT1 GALNT18 GALNT3 GALNT5 GAPDH GARRE1 GAS2L1 GAS6 GASK1B GBP2 GBP4 GCC2 GCNT3 GDI1 GFOD1 GFOD2 GHITM GIMAP4 GIMAP7 GIPC2 GJA1 GJA4 GJA5 GLIPR1 GLRX GLUD1 GLUL GMFG GNAI1 GNAI2 GNAI3 GNAS GNB2 GNG11 GNG5 GNPTAB GOLGA3 GOLGA4 GOLGB1 GOPC GPATCH2L GPRC5A GPX4 GRAMD1A GRB10 GRK2 GRN GSN GSTO1 GSTP1 GUK1 GULP1 GYPC H1-0 H1-10 H2AZ2 H3-3A HACD3 HADHA HADHB HAPSTR1 HBEGF HCFC1R1 HDAC1 HDAC2 HDGFL3 HEBP1 HEBP2 HECW2 HEG1 HELZ HERPUD1 HES1 HES4 HES5 HEXIM1 HEY1 HINT1 HLA-A HLA-DMB HLA-DPA1 HLA-DPB1 HLA-DQA1 HLA-DQB1 HLA-DRA HLA-DRB1 HMGA1 HMGB3 HMGN2 HNRNPA0 HNRNPA1 HNRNPC HNRNPD HNRNPF HNRNPU HNRNPUL1 HOMER3 HOOK3 HOXD10 HOXD8 HOXD9 HPCAL1 HPGD HSD17B10 HSP90AB1 HSP90B1 HSPA12B HSPA1A HSPA1B HSPA8 HSPB1 HSPG2 HSPH1 HTATSF1 HTRA1 HYAL2 IAH1 ICAM1 ICAM2 ID1 ID2 ID3 IDS IER2 IER3 IER5 IER5L IFI27 IFI27L1 IFI6 IFITM1 IFITM2 IFITM3 IFNGR1 IFT20 IGBP1 IGF2 IGFBP2 IGFBP3 IGFBP4 IGFBP5 IGFBP7 IK IKBIP IL11 IL1B IL33 IL3RA IL4R IL6ST IMMT IMP4 INHBB INPP1 INPP4B INSIG1 INSR IPO11 IPO9 IQGAP1 IRF1 IRF2BP2 ISG15 ISG20L2 ISOC2 ITCH ITGA2 ITGA5 ITGA6 ITGB1 ITGB1BP1 ITGB8 ITPKC ITPRID2 ITPRIP IVNS1ABP IWS1 JAG1 JAG2 JAM2 JCAD JUN JUNB JUND JUP KANK3 KBTBD2 KCNE3 KCNJ2 KCNN3 KCNQ1 KCNQ3 KCTD12 KDELR1 KDM3A KDM6B KDR KHDC4 KIFC3 KLF10 KLF2 KLF3 KLF4 KLF5 KLF6 KLF9 KLHDC10 KLHDC3 KLHL15 KLHL18 KLHL5 KMT2A KMT2C KPNB1 KRAS KRT10 KRT17 KRT18 KRT19 KRT7 KRT8 KRTCAP2 LAIR1 LAMA4 LAMA5 LAMB1 LAMB2 LAMB3 LAMC1 LAMC2 LAMTOR4 LAMTOR5 LAPTM4B LAPTM5 LAT LBH LCP2 LDB2 LDHB LDLR LEF1 LEPROT LGALS1 LGALS3 LGALS3BP LHFPL6 LHX6 LIMA1 LIMCH1 LIMS2 LIPH LITAF LLGL2 LMAN1 LMAN2 LMCD1 LMNA LMO2 LMO4 LMO7 LOX LOXL2 LRMDA LRP1 LRP6 LRRC32 LRRC75A LRRC8A LRRC8C LRRFIP1 LRRK1 LSM12 LSP1 LSR LTAP1 LTBP1 LTV1 LUM LUZP1 LXN LY6E LY6H LYN LYRM2 LYVE1 M6PR MACC1 MACF1 MAF MAFB MAFF MAGED1 MAGI1 MAGOH MAL2 MALL MANF MANSC1 MAP1B MAP2K7 MAP3K11 MAP4 MAPK11 MAPK1IP1L MARCKS MARCKSL1 MAST4 MAT2A MCAM MCF2L MCL1 MCMBP MCTP1 MCUR1 MDH2 MDK MECOM MED10 MEF2C MEF2D MET METRNL METTL9 MFAP2 MFGE8 MGAT4A MGLL MGMT MGP MGST2 MGST3 MIDN MIF MIMS1 MIS18BP1 MKKS MLEC MLLT6 MLPH MLXIP MMP14 MMP2 MMRN1 MMRN2 MOB2 MOB4 MORF4L1 MORF4L2 MPC1 MPHOSPH8 MPZL1 MPZL2 MRPL14 MRPL17 MRPL18 MRPL20 MRPL27 MRPL3 MRPL33 MRPL41 MRPL42 MRPS18C MRPS33 MRPS7 MS4A6A MS4A7 MSL1 MSX1 MT-ATP6 MT-CO1 MT-CO2 MT-CO3 MT-CYB MT-ND2 MT-ND3 MT-ND4 MT-ND4L MT-ND5 MT-ND6 MT1E MT1X MT2A MTCH1 MTF2 MTIF3 MTUS1 MUC1 MUC13 MUC16 MXD1 MXRA8 MYC MYCT1 MYDGF MYH14 MYH9 MYL12B MYL6 MYL6B MYL9 MYLIP MYO1B MYO1C MZT2A NAA38 NACA NAMPT NAXE NBEAL1 NBL1 NCK1 NCOA3 NCOA7 NDFIP1 NDRG1 NDRG3 NDST1 NDUFA11 NDUFA12 NDUFB10 NDUFB2 NDUFB4 NDUFC2 NDUFS5 NDUFS7 NEBL NECAP2 NECTIN2 NEDD9 NET1 NETO2 NEU1 NFATC1 NFE2L1 NFE2L2 NFIA NFIB NFKB2 NFKBIA NFKBID NFKBIZ NHERF2 NHSL2 NIBAN1 NICOL1 NID1 NID2 NINJ1 NIPBL NIT2 NKAP NKTR NME4 NNMT NOL3 NOL7 NONO NOP10 NOSTRIN NOTCH1 NOTCH4 NOX4 NPC2 NPDC1 NPM1 NPTN NPTX2 NQO1 NR2F2 NR4A2 NR4A3 NRARP NREP NRGN NRN1 NRP2 NSA2 NT5C NT5C2 NT5E NTAN1 NUAK1 NUCB1 NUCKS1 NUCLEOLIN NUDC NUDT16 NUDT4 NUFIP2 NXT1 OAF OAZ1 OCIAD2 ODC1 OGA OLA1 OLFML2B OST4 OSTC OTUD1 PABPC4 PAEP PALMD PAM PAPSS2 PARD6B PARP14 PAWR PBX2 PCBP1 PCDH1 PCDH12 PCDH17 PCGF3 PCMTD2 PCSK7 PCYOX1 PDCD6IP PDCL PDE4B PDGFB PDIA4 PDIA6 PDK4 PDLIM1 PDLIM2 PDLIM3 PDLIM4 PDLIM5 PDLIM7 PEA15 PEAK1 PEBP1 PECAM1 PERP PET100 PEX39 PFDN2 PFDN4 PFKP PGD PGF PGK1 PGM2L1 PGM3 PHACTR1 PHAX PHB2 PHC2 PHF10 PHF20L1 PHF3 PHGR1 PHKG1 PHLDA1 PHLDA2 PHLDB1 PHLDB2 PHYKPL PIEZO1 PIGT PIK3C2A PIK3C2B PIK3R3 PIM3 PINK1 PITPNC1 PKIG PKM PLAAT4 PLAU PLAUR PLBD1 PLCB1 PLEK2 PLEKHA1 PLEKHA3 PLEKHG1 PLEKHO1 PLIN2 PLK2 PLK3 PLLP PLOD2 PLPP1 PLPP3 PLSCR1 PLVAP PLXNA2 PLXND1 PMAIP1 PMP22 PNISR PNN PNP PODXL POLD2 POLE4 POLR2F POLR2G POLR2J POLR2J3 POLR2L POMP PON2 POU2F1 PPA1 PPA2 PPDPF PPIA PPM1D PPM1F PPP1CB PPP1CC PPP1R10 PPP1R12A PPP1R15B PPP1R7 PPP2R2A PPP2R5A PPP2R5C PPP3CC PPP6C PRAG1 PRCP PRDX1 PRDX2 PRDX3 PRDX6 PRELID3B PREX1 PREX2 PRKCH PRKD2 PRMT1 PRMT2IP PRNP PROCR PROX1 PRPF18 PRRC2B PRRC2C PRSS22 PRSS23 PRSS8 PRXL2A PSENEN PSMA1 PSMA3 PSMA7 PSMB1 PSMB2 PSMB5 PSMB6 PSMB7 PSMB8 PSMB9 PSMC1 PSMC6 PSMD1 PSMD10 PSMD2 PSMD8 PSME1 PSME2 PSMG1 PTEN PTGES3 PTGS2 PTMS PTP4A2 PTP4A3 PTPN14 PTPRB PTPRG PTPRM PTTG1IP PURA PURB PXDC1 PXDN RAB11A RAB11FIP1 RAB13 RAB2A RAB31 RAB32 RAB5A RAB5C RABGGTB RACK1 RAD21 RAD23A RAI14 RALB RALBP1 RALGAPA1 RALY RAMP1 RAMP2 RAMP3 RAN RAP2A RAPGEF1 RAPGEF3 RAPGEF4 RAPGEF5 RASA2 RASAL2 RASD1 RASGRP3 RASIP1 RASSF2 RASSF3 RASSF4 RB1 RB1CC1 RBBP6 RBFOX2 RBM17 RBM22 RBM28 RBM33 RBM39 RBMS2 RBP7 RBPJ RCAN1 RCN1 RDX REL RELL1 RFK RFLNB RGCC RGL2 RGS3 RGS5 RHOA RHOB RHOBTB3 RHOC RILPL2 RIPOR1 RLIM RNASE1 RNASET2 RND3 RNF115 RNF145 RNF146 RNF149 RNF168 RNF181 RNF7 RNH1 RNMT ROBO1 ROBO4 ROMO1 RORA RPGR RPL10 RPL10A RPL11 RPL13 RPL13A RPL14 RPL15 RPL17 RPL18 RPL18A RPL21 RPL22 RPL22L1 RPL23 RPL24 RPL27 RPL28 RPL29 RPL31 RPL32 RPL36A RPL36AL RPL37 RPL37A RPL39 RPL4 RPL5 RPL6 RPL7 RPL9 RPLP0 RPLP1 RPLP2 RPN1 RPN2 RPS10 RPS12 RPS13 RPS14 RPS15 RPS15A RPS16 RPS17 RPS18 RPS19 RPS19BP1 RPS2 RPS21 RPS23 RPS26 RPS27 RPS27A RPS27L RPS28 RPS3A RPS4X RPS5 RPS6 RPS6KA2 RPS7 RPS8 RPS9 RPSA RRAD RRAS RRBP1 RSBN1L RSRP1 RSU1 RTCB RTF2 RTN4 RTRAF RUNX1 RWDD1 S100A10 S100A11 S100A16 S100A4 S100A6 S100P S1PR1 SAP30 SASH1 SAT1 SCCPDH SDC4 SDCBP2 SDHB SDHC SEC11A SEC14L1 SEC22B SEC22C SEC23A SEC61B SEC62 SELENOK SELENOM SELENON SELENOP SELENOW SEM1 SEMA3F SEMA3G SEMA4A SERF2 SERPINA1 SERPINB3 SERPINB4 SERPINB6 SERPINB9 SERPINE1 SESTD1 SETD5 SF3B1 SFN SFT2D1 SGCB SGK1 SH2B3 SH2D3C SH3BGRL3 SH3BP2 SH3BP5 SH3GL1 SH3YL1 SHANK3 SHC1 SHC2 SHE SHMT2 SHROOM4 SIN3B SINHCAF SIPA1L2 SIRT1 SKIL SKP1 SLA SLC12A2 SLC16A3 SLC1A4 SLC20A1 SLC25A25 SLC25A3 SLC25A33 SLC25A36 SLC25A37 SLC25A44 SLC25A5 SLC25A6 SLC26A2 SLC30A5 SLC35G2 SLC39A7 SLC3A2 SLC40A1 SLC45A4 SLC5A3 SLC7A11 SLCO2A1 SLK SLPI SMAD1 SMAD2 SMAP2 SMARCA5 SMCO4 SMIM15 SMIM22 SMOX SMTN SNAI1 SNCG SND1 SNRK SNRPB2 SNRPC SNRPD2 SNRPN SNU13 SNX2 SNX3 SOCS3 SOD1 SOD2 SOX11 SOX17 SOX18 SOX4 SOX7 SP110 SPAG7 SPAG9 SPARC SPARCL1 SPATS2 SPATS2L SPCS3 SPEN SPG7 SPINK1 SPINK5 SPINT1 SPINT2 SPP1 SPRY1 SPRY4 SPTAN1 SPTBN1 SQSTM1 SREK1 SREK1IP1 SRGN SRP14 SRPX SRSF10 SRSF11 SSR4 ST14 ST6GAL1 STAB1 STAT1 STAU1 STC1 STC2 STK17B STOM STUB1 STX2 SUCLG1 SUGT1 SULF2 SUMF1 SUMF2 SUPT5H SURF1 SVIP SWAP70 SYAP1 SYNE2 SYNJ2 SYNJ2BP SYNPO SYNRG SYPL1 SZRD1 TACC1 TACC2 TACSTD2 TAF8 TAGLN2 TALDO1 TAMALIN TANK TAOK2 TAP1 TAX1BP1 TAX1BP3 TBC1D1 TBC1D4 TBC1D9 TBCA TBCD TC2N TCEA1 TCEAL8 TCF4 TCF7L1 TCN2 TCP1 TCTN3 TEAD4 TECPR2 TEK TENT5A TES TFF1 TFF2 TFF3 TFG TFPI TGFB1 TGFBI TGFBR2 TGFBR3 TGIF1 TGM2 THSD7A TIE1 TIMM13 TIMP1 TIMP3 TIPARP TIPE1 TKT TLE5 TLK1 TLN1 TM4SF1 TM4SF18 TM9SF2 TM9SF3 TMA7 TMBIM6 TMC5 TMED10 TMEM106B TMEM109 TMEM132A TMEM14C TMEM167A TMEM176A TMEM204 TMEM219 TMEM230 TMEM233 TMEM255B TMEM256 TMOD2 TMPRSS4 TMSB10 TNFAIP2 TNFAIP3 TNFRSF12A TNFRSF14 TNFRSF1A TNFRSF4 TNFSF10 TNRC18 TNS2 TNXB TOP1 TOR1AIP2 TOX4 TP53I11 TPI1 TPM1 TPM2 TPM3 TPM4 TPP1 TRA2A TRA2B TRAF4 TRIB1 TRIM27 TRIOBP TRIR TSC22D1 TSC22D3 TSPAN1 TSPAN14 TSPAN18 TSPAN8 TSPO TSPYL2 TTC28 TUBA1A TUBA1C TUBB6 TUT1 TUT4 TXN TXNDC17 TXNIP TYMP TYROBP UACA UBE2B UBE2E3 UBE2H UBE2J1 UBE2L3 UBE2Q1 UBL5 UBR1 UBR2 UBXN1 UBXN4 UCHL3 UCK2 UFD1 UHMK1 UNC5B UPF2 UPF3B UPP1 UQCR11 UQCRB UQCRC2 UQCRFS1 UQCRQ UROD USE1 USP11 USP3 USP53 UTRN UXS1 VAMP5 VAMP8 VAPA VASH1 VCAN VCL VCP VEGFA VEGFC VGLL4 VIM VMP1 VPS26A VPS37B VSIG4 VWA1 VWF WASF2 WDFY1 WDR1 WDR33 WDR83OS WFDC2 WHR1 WIZ WNK1 WSB1 WSB2 WTAP WWC2 WWTR1 XAF1 XRCC5 XRCC6 YAF2 YBX1 YBX3 YES1 YIPF4 YPEL2 YPEL5 YWHAB YWHAH YWHAQ ZBTB1 ZBTB16 ZBTB20 ZBTB38 ZBTB7A ZC3H12A ZC3H15 ZC3HAV1 ZEB1 ZFAND2A ZFAND5 ZFC3H1 ZFHX3 ZFP36 ZFP36L1 ZMIZ1 ZMYM5 ZMYND8 ZNF117 ZNF207 ZNF281 ZNF292 ZNF3 ZNF33A ZNF366 ZNF503 ZNF521 ZNF593 ZNF787 ZNF83 ZNRF1
Column: 12943_2022_1596_MOESM25_ESM.csv--Unnamed_7
Caption: marker gene PECAM1, we obtained in six clusters after machine learning (Fig. 8A-C, Table S**17**)  Additional file 25: Table S17. DEGs of endothelial cell clusters with the resolution of 0.1

Genes (1358): A1BG A2M ABCC9 ABI2 ABL2 ABTB1 ACKR3 ACP5 ACTA2 ACTB ACTG2 ACVR1 ADAM12 ADAMTS1 ADAMTS12 ADAMTS4 ADAMTS9 ADAP2 ADCY3 ADGRA2 ADGRF5 ADIRF ADISSP ADRA2A AEBP1 AFAP1 AGRN AHNAK AKAP12 ALDH1A1 ALDH1A3 ALDH2 ALDOA AMD1 ANGPT1 ANGPT2 ANGPTL2 ANKH ANKRD36C ANO1 ANTKMT ANTXR1 ANXA2 ANXA5 ANXA6 AOC3 AOPEP APBB2 APCDD1 APLP2 APOD APOE APOLD1 AQP1 ARF4 ARGLU1 ARHGAP1 ARHGAP10 ARHGAP15 ARHGAP18 ARHGAP21 ARHGAP26 ARHGAP29 ARHGAP42 ARHGAP6 ARHGDIB ARHGEF12 ARHGEF17 ARHGEF7 ARID5A ARID5B ARL2BP ARL4C ARL6IP5 ARMH4 ARPC3 ASAH1 ASCC3 ASPN ATF3 ATP1B2 ATP2B4 ATP5F1A ATP5F1B ATP5F1C ATP5F1D ATP5F1E ATP5IF1 ATP5MC1 ATP5MC2 ATP5MC3 ATP5ME ATP5MF ATP5MG ATP5MJ ATP5MK ATP5PB ATP5PD ATP5PF ATP5PO ATP6V0B ATRAID ATXN1 AVPR1A B2M B3GNT2 BAG3 BASP1 BATF3 BCAM BCAT1 BCL6 BGN BHLHE41 BICC1 BIRC3 BLOC1S1 BLVRB BMP4 BMPR2 BNC2 BOC BORCS7 BRI3 BRK1 BST2 BTF3 BTG2 BUD31 C11orf96 C12orf57 C12orf75 C14orf132 C1QA C1QB C1QBP C1QTNF1 C1QTNF3 C1R C1S C1orf54 C1orf56 C3 C5orf24 C6orf62 CACNA1H CADM1 CALD1 CALU CAMK2N1 CAPG CAPNS1 CAPZA1 CAPZB CAV1 CAV2 CAVIN1 CAVIN3 CCDC102B CCDC3 CCDC80 CCL2 CCL21 CCL3 CCL4 CCN1 CCN2 CCN4 CCND2 CCNL1 CCPG1 CCR10 CD248 CD276 CD36 CD44 CD55 CD59 CD74 CD81 CD82 CD83 CD99 CDC42BPA CDC42EP3 CDC42EP4 CDC42SE1 CDH11 CDH13 CDH6 CDK14 CDKN1C CDKN2A CEBPD CERCAM CES1 CFAP410 CFLAR CHCHD10 CHCHD2 CHD1 CHD9 CHMP1B CHN1 CHPF CHST2 CHSY1 CHURC1 CIAO2B CIB1 CIRSR CKAP4 CKLF CKS2 CLEC11A CLIC1 CLIC4 CLMN CLMP CLTB CLU CMC1 CMTM3 CMTM4 CMTM8 CNN1 CNN2 CNN3 CNOT6L CNTN1 COBLL1 COL10A1 COL11A1 COL12A1 COL14A1 COL15A1 COL16A1 COL18A1 COL1A1 COL1A2 COL3A1 COL4A1 COL4A2 COL5A1 COL5A2 COL5A3 COL6A1 COL6A2 COL6A3 COL8A1 COL8A2 COLEC12 COMP COPZ2 COTL1 COX14 COX4I1 COX4I2 COX7A1 COX7B COX8A COXFA4 COXFA4L2 CPE CPM CPXM1 CREB3L1 CREB5 CREM CRIP1 CRIP2 CRISPLD1 CRISPLD2 CRTAP CRYAB CSGALNACT2 CSPG4 CSRP1 CSRP2 CSTB CTDSP2 CTDSPL CTHRC1 CTIF CTNNB1 CTSA CTSB CTSC CTSK CTSL CUTA CXCL12 CXCL14 CXCL2 CXCL3 CXCL8 CXCR4 CYBRD1 CYC1 CYCS CYFIP2 CYGB CYLD CYP1B1 CYP2E1 CYS1 CYSTM1 CZIB DAAM2 DACT1 DAD1 DBN1 DCBLD1 DCHS1 DCN DCXR DDIT4 DDR2 DDX17 DDX3X DENND2B DESI2 DIO2 DIP2C DKK3 DLC1 DNAJA1 DNAJC3 DNAJC9 DNM1 DPM3 DPYSL3 DSG2 DSTN DUSP1 DUSP14 DUSP2 DUSP5 DUT DYRK2 EBF1 EBF2 ECE1 ECM2 EDIL3 EDNRA EDNRB EEF1B2 EEF1D EEF2 EFEMP1 EFEMP2 EFHD1 EFHD2 EGFL6 EGFLAM EGR2 EHD2 EID1 EIF3G EIF3K EIF4A1 EIF4A3 EIF5A ELN ELP5 EMILIN1 EMP1 EMP3 ENAH ENC1 ENDOD1 ENO1 ENPEP ENPP1 EPAS1 EPB41L1 EPB41L2 EPHA3 EPHX1 EPRS1 EPS8 ERO1A ERRFI1 ESAM ESD ESYT2 ETS1 ETS2 ETV1 EVA1B F13A1 FABP5 FAM114A1 FAM13C FAM162A FAM162B FAM168A FAM174C FAM229B FAM241A FAM3C FAP FAT1 FBLIM1 FBLN1 FBLN2 FBLN5 FBN1 FBXO32 FCGR2A FCGRT FGF7 FGFR1 FHL1 FHL2 FIBIN FILIP1 FILIP1L FJX1 FKBP14 FKBP1A FKBP2 FKBP4 FKBP5 FKBP7 FKBP9 FLNA FLNB FLRT2 FMO3 FMOD FN1 FNDC1 FNDC3B FOS FOSB FOXC1 FOXC2 FOXO1 FOXP1 FOXS1 FRMD3 FRMD4A FRMD6 FRZB FSCN1 FST FSTL1 FTH1 FTL FUNDC2 FXYD1 FXYD5 FZD1 FZD2 FZD7 GADD45GIP1 GALNT1 GALNT5 GAMT GAPDH GARS1 GAS1 GAS7 GASK1B GEM GET3 GGT5 GJA1 GJA4 GJB2 GJC1 GLG1 GLI3 GLIS2 GLRX GLRX5 GLT8D1 GLT8D2 GLUD1 GLUL GMFG GNAS GNG11 GOLIM4 GOLM1 GOLM2 GOPC GPAA1 GPC1 GPM6B GPNMB GPR4 GPRC5C GPX1 GPX3 GPX8 GREM1 GRK5 GRN GRP GSN GSTP1 GUCY1A1 GUCY1A2 GUCY1B1 GULP1 GXYLT2 H1-0 H1-10 H2AJ H2AZ1 H2AZ2 H3-3A H3-3B H4C3 HAND2 HCFC1R1 HDLBP HES4 HEY2 HEYL HHIP HIC1 HIGD1B HILPDA HIP1 HIPK2 HLA-A HLA-B HLA-C HLA-DPA1 HLA-DPB1 HLA-DQA1 HLA-DQB1 HLA-DRA HLA-DRB1 HLA-F HMCN1 HMGA1 HMGB1 HMGN3 HMGN4 HNRNPH1 HNRNPU HOPX HOXB2 HOXB3 HSD17B6 HSP90AA1 HSP90AB1 HSPA5 HSPA8 HSPB1 HSPB2 HSPB8 HSPD1 HSPE1 HSPG2 HSPH1 HTRA1 HTRA3 ID1 ID3 ID4 IDI1 IER2 IER3 IER5L IFI27 IFIT3 IFITM1 IFITM2 IFITM3 IFNGR1 IFRD1 IGF1R IGFBP2 IGFBP3 IGFBP4 IGFBP5 IGFBP6 IGFBP7 IGFL2 IL1B IL1R1 IL32 IL6ST ILK INAFM1 ING1 INHBA INPP4B IRAG1 IRF2BP2 IRS1 IRS2 ISG15 ISLR ISM1 ISYNA1 ITGA1 ITGA11 ITGA7 ITGAV ITGB5 ITGBL1 ITPR1 IVNS1ABP JAG1 JAK1 JPT1 JUN JUNB JUND KALRN KANK2 KCND2 KCNE4 KCNJ8 KCNMB1 KDELR3 KDM5B KDM6B KHDRBS3 KIAA0040 KIAA0930 KIAA1217 KIF26B KLF9 KLHDC8B KLHL23 KRT18 KRT19 LAMA2 LAMA4 LAMA5 LAMB1 LAMB2 LAMC1 LAMP5 LAP3 LAPTM4A LAPTM4B LARS1 LBH LDHB LEF1 LGALS1 LGALS3 LGALS3BP LGALSL LGI4 LHFPL6 LINGO1 LMAN1 LMCD1 LMNA LMO4 LMO7 LMOD1 LOX LOXL1 LOXL2 LPL LPP LRIG3 LRP1 LRRC15 LRRC17 LRRC32 LRRC75A LRRFIP1 LSAMP LTBP1 LTBP2 LTBP4 LUM LURAP1L LUZP1 LXN LYPD1 LYZ LZTS1 MACROH2A1 MAFF MAGED1 MAGED2 MAN1A1 MAP1B MAP1LC3A MAP2 MAP2K3 MAP3K20 MAP3K7CL MAP4K5 MAPRE2 MARCHF6 MARCHF7 MARCKS MARCKSL1 MARVELD1 MATN3 MCAM MCC MCM7 MDFIC MDK MEF2C MEF2D MEST METRNL MFAP2 MFAP4 MFAP5 MFGE8 MFSD1 MGAT1 MGLL MGP MIB1 MICAL2 MICOS10 MICOS13 MICU1 MID1IP1 MIDEAS MINDY2 MITF MMP11 MMP14 MMP2 MMP23B MMP28 MMP9 MOB3B MOCS1 MPG MPRIP MPZL1 MRC2 MRFAP1 MRGPRF MRPL34 MRPL36 MRPS7 MS4A6A MSRB3 MT-ATP6 MT-ATP8 MT-CO1 MT-CO2 MT-CO3 MT-ND3 MT-ND4L MT-ND6 MT1E MT1M MT1X MT2A MTDH MTHFD2 MTPN MTUS1 MXI1 MXRA5 MXRA7 MXRA8 MYADM MYC MYDGF MYH11 MYL9 MYLIP MYLK MYO1B NAA20 NAB1 NACA NAGK NAMPT NARS1 NBL1 NCK2 NCOA7 NCOR2 NDN NDRG2 NDUFB10 NDUFC2 NDUFS6 NES NET1 NEURL1B NFASC NFATC1 NFATC2 NFIA NFIC NFIL3 NFYB NID1 NID2 NINJ1 NISCH NKD2 NMD3 NNMT NOTCH1 NOTCH2 NOTCH3 NOX4 NPC2 NPDC1 NPNT NR2F1 NR2F2 NR4A1 NR4A3 NRARP NRGN NRP1 NRP2 NTM NUAK1 NUCLEOLIN NUDT4 NUPR1 NXN OAF OAZ2 OCIAD2 OGA OLFML2A OLFML2B OLFML3 OMD OR51E1 OSBPL8 OSMR OSTC OSTF1 OTUD1 P3H1 P3H3 P3H4 P4HA1 P4HB PABPC1 PACSIN2 PAG1 PALLD PAM PAMR1 PAPSS1 PARD6G PARM1 PARVA PAWR PBX1 PCBP1 PCBP2 PCDH7 PCLAF PCOLCE PCSK1N PCSK5 PDCD4 PDE1A PDE3A PDE5A PDGFA PDGFC PDGFD PDGFRA PDGFRB PDGFRL PDK4 PDLIM1 PDLIM2 PDLIM3 PDLIM4 PDLIM5 PDLIM7 PDPN PDZRN3 PEAK1 PEAR1 PEBP1 PELO PERP PGF PGK1 PHAX PHF14 PHLDA1 PHLDA2 PHLDA3 PHLDB1 PIK3R1 PIM3 PKDCC PKIG PKM PLAAT3 PLAC9 PLAT PLAU PLAUR PLCE1 PLEC PLEKHG2 PLEKHH3 PLIN2 PLN PLOD2 PLP2 PLPP1 PLPP3 PLPP4 PLS3 PLSCR1 PLSCR4 PLTP PLXDC1 PLXDC2 PLXNC1 PLXND1 PMEPA1 PMP22 PODN PODNL1 POGLUT3 POSTN PPDPF PPFIBP1 PPIA PPIC PPM1L PPP1CC PPP1R12A PPP1R12B PPP1R14A PPP1R15A PPP4R3A PRDM1 PRDX5 PRELP PRF1 PRICKLE1 PRKG1 PROCR PROS1 PRR16 PRRX1 PRRX2 PRSS23 PRXL2A PSD3 PSMA7 PSME2 PTEN PTGER3 PTGFRN PTGIR PTK2 PTK7 PTMA PTMS PTP4A3 PTPN14 PTPRD PTTG1IP PUF60 PWWP3A PYCR1 QSOX1 RAB13 RAB23 RAB31 RAB34 RAB6B RAI14 RAN RANBP1 RANBP2 RAP1B RAP2A RAPH1 RARRES1 RARRES2 RARS1 RASD1 RASD2 RASGRF2 RASL11A RASL12 RBBP6 RBBP7 RBIS RBMS3 RBP1 RBPJ RBPMS RCAN2 RCN3 RCSD1 REL RERG REV3L RFLNB RFNG RGCC RGS16 RGS2 RGS5 RHOB RHOBTB3 RHOC RHOG RHOQ RIN2 RNASEH2C RNASET2 RNF144A RNF152 RNF217 RO60 ROCK2 ROR2 RPL13A RPL15 RPL27 RPL27A RPL28 RPL35 RPL37A RPL41 RPLP0 RPLP1 RPS10 RPS11 RPS16 RPS17 RPS2 RPS20 RPS26 RPS3A RPS5 RPS7 RPS8 RRAD RRAS RRM1 RRM2 RSU1 RTF2 RTL8C RTN4 RUFY3 RUNX1 RUNX1T1 RUNX2 S100A10 S100A11 S100A16 S100A3 S100A4 S100A6 S1PR3 SAMHD1 SARS1 SASH1 SAT1 SBDS SCAMP2 SCARF2 SCG5 SCIN SCUBE2 SDC1 SDC2 SDC4 SDCBP SEC23A SEC24D SEC31A SELENOW SEM1 SEMA3C SEMA5A SEMA5B SEPTIN10 SEPTIN11 SEPTIN2 SEPTIN4 SEPTIN7 SEPTIN8 SERINC5 SERPINB1 SERPINE1 SERPINE2 SERPINF1 SERPING1 SERPINI1 SERTAD1 SESN3 SETBP1 SFRP2 SFRP4 SFT2D2 SGCD SGCE SGIP1 SGK1 SGMS2 SH3BGRL3 SH3BP5 SH3D19 SH3PXD2A SH3PXD2B SHFL SHISA2 SKIL SLC12A2 SLC16A3 SLC22A17 SLC25A3 SLC25A36 SLC25A5 SLC25A6 SLC39A13 SLC44A1 SLC66A3 SLC6A6 SLC7A2 SLCO3A1 SLIT2 SLIT3 SMAP2 SMDT1 SMIM3 SMOC2 SNAI2 SNCG SNED1 SNX9 SOCS1 SOCS2 SOCS3 SOD2 SOD3 SORBS1 SORBS3 SORT1 SOX4 SPARC SPARCL1 SPATS2 SPATS2L SPHK1 SPIN1 SPOCK1 SPON1 SPON2 SPP1 SPRED1 SPRY1 SPRY2 SPRY4 SPSB1 SPTAN1 SPTBN1 SPTLC1 SPTSSA SRGN SRPK2 SRPX2 SSBP4 SSC5D SSNA1 SSPN SSR2 SSR3 SSRP1 SSTR2 STAT2 STEAP1 STEAP2 STEAP4 STK4 STMN1 STOM STOML2 STRA6 STX18 STX4 STXBP5 SUGCT SUGT1 SULF1 SULF2 SUSD2 SVIL SYNC SYNDIG1 SYNPO2 TACC1 TAFA5 TAGLN TAGLN2 TANC2 TARS1 TAX1BP1 TBC1D1 TBX2 TCF12 TCF4 TCIM TEAD1 TENM3 TENT5A TES TESC TFF3 TFPI TGFB1I1 TGFB3 TGFBI TGFBR1 THBS1 THBS2 THY1 TIMP1 TIMP2 TIMP3 TINAGL1 TIPARP TK1 TLE5 TLN1 TLN2 TM4SF1 TMED9 TMEM119 TMEM158 TMEM165 TMEM263 TMEM43 TMEM45A TMEM47 TMEM74B TMEM87A TMEM98 TMSB4X TMTC1 TNFAIP3 TNFAIP6 TNFRSF12A TNFRSF19 TNFSF10 TNS1 TNS2 TOP2B TP53I13 TPBG TPGS1 TPM1 TPM2 TPM3 TPM4 TPPP3 TPST1 TRIM59 TRIO TRPC6 TRPV2 TSC22D1 TSC22D3 TSHZ2 TSKU TSPAN4 TSPAN9 TSPO TSR3 TTC3 TUBA1A TUBA1B TUBA1C TUBB TUBB1 TUBB2A TUG1 TUT4 TWIST1 TXN TYMP TYMS UACA UBA2 UBALD2 UBE2R2 UBL3 UBTD2 UBXN1 UCHL1 UGCG UNC5B UQCRB UQCRC2 UQCRH UTRN VASP VAT1 VCAM1 VCAN VCL VEGFB VGLL3 VGLL4 VIM VMP1 VSNL1 VSTM4 WASL WBP1L WDR83OS WDR86 WNT2 WNT5A WWTR1 YBX1 YBX3 YPEL2 YPEL5 YWHAZ ZBED1 ZBTB16 ZBTB20 ZC2HC1A ZCCHC14 ZCCHC24 ZEB1 ZEB2 ZFHX3 ZFHX4 ZFP36 ZFP36L1 ZMIZ1 ZNF207 ZNF331 ZNF469 ZNF503 ZNF521 ZNF644 ZNF703 ZNHIT1
Column: 12943_2022_1596_MOESM23_ESM.csv--Unnamed_0
Caption: major clusters, and all of them expressed the fibroblast marker ACAT2 (Fig. 7A-D, Table S**15**)  Additional file 23: Table S15

Genes (1355): A1BG A2M ABCC9 ABI2 ABL2 ABTB1 ACKR3 ACP5 ACTA2 ACTB ACTG2 ACVR1 ADAM12 ADAMTS1 ADAMTS12 ADAMTS4 ADAMTS9 ADAP2 ADCY3 ADGRA2 ADGRF5 ADIRF ADISSP ADRA2A AEBP1 AFAP1 AGRN AHNAK AKAP12 ALDH1A1 ALDH1A3 ALDH2 ALDOA AMD1 ANGPT1 ANGPT2 ANGPTL2 ANKH ANKRD36C ANO1 ANTKMT ANTXR1 ANXA2 ANXA5 ANXA6 AOC3 AOPEP APBB2 APCDD1 APLP2 APOD APOE APOLD1 AQP1 ARF4 ARGLU1 ARHGAP1 ARHGAP10 ARHGAP15 ARHGAP18 ARHGAP21 ARHGAP26 ARHGAP29 ARHGAP42 ARHGAP6 ARHGDIB ARHGEF12 ARHGEF17 ARHGEF7 ARID5A ARID5B ARL2BP ARL4C ARL6IP5 ARMH4 ARPC3 ASAH1 ASCC3 ASPN ATF3 ATP1B2 ATP2B4 ATP5F1A ATP5F1B ATP5F1C ATP5F1D ATP5F1E ATP5IF1 ATP5MC1 ATP5MC2 ATP5MC3 ATP5ME ATP5MF ATP5MG ATP5MJ ATP5MK ATP5PB ATP5PD ATP5PF ATP5PO ATP6V0B ATRAID ATXN1 AVPR1A B2M B3GNT2 BAG3 BASP1 BATF3 BCAM BCAT1 BCL6 BGN BHLHE41 BICC1 BIRC3 BLOC1S1 BLVRB BMP4 BMPR2 BNC2 BOC BORCS7 BRI3 BRK1 BST2 BTF3 BTG2 BUD31 C11orf96 C12orf57 C12orf75 C14orf132 C1QA C1QB C1QBP C1QTNF1 C1QTNF3 C1R C1S C1orf54 C1orf56 C3 C5orf24 C6orf62 CACNA1H CADM1 CALD1 CALU CAMK2N1 CAPG CAPNS1 CAPZA1 CAPZB CAV1 CAV2 CAVIN1 CAVIN3 CCDC102B CCDC3 CCDC80 CCL2 CCL3 CCL4 CCN1 CCN2 CCN4 CCND2 CCNL1 CCPG1 CCR10 CD248 CD276 CD36 CD44 CD55 CD59 CD74 CD81 CD82 CD83 CD99 CDC42BPA CDC42EP3 CDC42EP4 CDC42SE1 CDH11 CDH13 CDH6 CDK14 CDKN1C CDKN2A CEBPD CERCAM CES1 CFAP410 CFLAR CHCHD10 CHCHD2 CHD1 CHD9 CHMP1B CHN1 CHPF CHST2 CHSY1 CHURC1 CIAO2B CIB1 CIRSR CKAP4 CKLF CKS2 CLEC11A CLIC1 CLIC4 CLMN CLMP CLTB CLU CMC1 CMTM3 CMTM4 CMTM8 CNN1 CNN2 CNN3 CNOT6L CNTN1 COBLL1 COL10A1 COL11A1 COL12A1 COL14A1 COL15A1 COL16A1 COL18A1 COL1A1 COL1A2 COL3A1 COL4A1 COL4A2 COL5A1 COL5A2 COL5A3 COL6A1 COL6A2 COL6A3 COL8A1 COL8A2 COLEC12 COMP COPZ2 COTL1 COX14 COX4I1 COX4I2 COX7A1 COX7B COX8A COXFA4 COXFA4L2 CPE CPM CPXM1 CREB3L1 CREB5 CREM CRIP1 CRIP2 CRISPLD1 CRISPLD2 CRTAP CRYAB CSGALNACT2 CSPG4 CSRP1 CSRP2 CSTB CTDSP2 CTDSPL CTHRC1 CTIF CTNNB1 CTSA CTSB CTSC CTSK CTSL CUTA CXCL12 CXCL14 CXCL2 CXCL3 CXCL8 CXCR4 CYBRD1 CYC1 CYCS CYFIP2 CYGB CYLD CYP1B1 CYS1 CYSTM1 CZIB DAAM2 DACT1 DAD1 DBN1 DCBLD1 DCHS1 DCN DCXR DDIT4 DDR2 DDX17 DDX3X DENND2B DESI2 DIO2 DIP2C DKK3 DLC1 DNAJA1 DNAJC3 DNAJC9 DNM1 DPM3 DPYSL3 DSG2 DSTN DUSP1 DUSP14 DUSP2 DUSP5 DUT DYRK2 EBF1 EBF2 ECE1 ECM2 EDIL3 EDNRA EDNRB EEF1B2 EEF1D EEF2 EFEMP1 EFEMP2 EFHD1 EFHD2 EGFL6 EGFLAM EGR2 EHD2 EID1 EIF3G EIF3K EIF4A1 EIF4A3 EIF5A ELN ELP5 EMILIN1 EMP1 EMP3 ENAH ENC1 ENDOD1 ENO1 ENPEP ENPP1 EPAS1 EPB41L1 EPB41L2 EPHA3 EPHX1 EPRS1 EPS8 ERO1A ERRFI1 ESAM ESD ESYT2 ETS1 ETS2 ETV1 EVA1B F13A1 FABP5 FAM114A1 FAM13C FAM162A FAM162B FAM168A FAM174C FAM229B FAM241A FAM3C FAP FAT1 FBLIM1 FBLN1 FBLN2 FBLN5 FBN1 FBXO32 FCGR2A FCGRT FGF7 FGFR1 FHL1 FHL2 FIBIN FILIP1 FILIP1L FJX1 FKBP14 FKBP1A FKBP2 FKBP4 FKBP5 FKBP7 FKBP9 FLNA FLNB FLRT2 FMO3 FMOD FN1 FNDC1 FNDC3B FOS FOSB FOXC1 FOXC2 FOXO1 FOXP1 FOXS1 FRMD3 FRMD4A FRMD6 FRZB FSCN1 FST FSTL1 FTH1 FTL FUNDC2 FXYD1 FXYD5 FZD1 FZD2 FZD7 GADD45GIP1 GALNT1 GALNT5 GAMT GAPDH GARS1 GAS1 GAS7 GASK1B GEM GET3 GGT5 GJA1 GJA4 GJB2 GJC1 GLG1 GLI3 GLIS2 GLRX GLRX5 GLT8D1 GLT8D2 GLUD1 GLUL GMFG GNAS GNG11 GOLIM4 GOLM1 GOLM2 GOPC GPAA1 GPC1 GPM6B GPNMB GPR4 GPRC5C GPX1 GPX3 GPX8 GREM1 GRK5 GRN GRP GSN GSTP1 GUCY1A1 GUCY1A2 GUCY1B1 GULP1 GXYLT2 H1-0 H1-10 H2AJ H2AZ1 H2AZ2 H3-3A H3-3B H4C3 HAND2 HCFC1R1 HDLBP HES4 HEY2 HEYL HHIP HIC1 HIGD1B HILPDA HIP1 HIPK2 HLA-A HLA-B HLA-C HLA-DPA1 HLA-DPB1 HLA-DQA1 HLA-DQB1 HLA-DRA HLA-DRB1 HLA-F HMCN1 HMGA1 HMGB1 HMGN3 HMGN4 HNRNPH1 HNRNPU HOPX HOXB2 HOXB3 HSD17B6 HSP90AA1 HSP90AB1 HSPA5 HSPA8 HSPB1 HSPB2 HSPB8 HSPD1 HSPE1 HSPG2 HSPH1 HTRA1 HTRA3 ID1 ID3 ID4 IDI1 IER2 IER3 IER5L IFI27 IFIT3 IFITM1 IFITM2 IFITM3 IFNGR1 IFRD1 IGF1R IGFBP2 IGFBP3 IGFBP4 IGFBP5 IGFBP6 IGFBP7 IGFL2 IL1B IL1R1 IL32 IL6ST ILK INAFM1 ING1 INHBA INPP4B IRAG1 IRF2BP2 IRS1 IRS2 ISG15 ISLR ISM1 ISYNA1 ITGA1 ITGA11 ITGA7 ITGAV ITGB5 ITGBL1 ITPR1 IVNS1ABP JAG1 JAK1 JPT1 JUN JUNB JUND KALRN KANK2 KCND2 KCNE4 KCNJ8 KCNMB1 KDELR3 KDM5B KDM6B KHDRBS3 KIAA0040 KIAA0930 KIAA1217 KIF26B KLF9 KLHDC8B KLHL23 KRT18 KRT19 LAMA2 LAMA4 LAMA5 LAMB1 LAMB2 LAMC1 LAMP5 LAP3 LAPTM4A LAPTM4B LARS1 LBH LDHB LEF1 LGALS1 LGALS3 LGALS3BP LGALSL LGI4 LHFPL6 LINGO1 LMAN1 LMCD1 LMNA LMO4 LMO7 LMOD1 LOX LOXL1 LOXL2 LPL LPP LRIG3 LRP1 LRRC15 LRRC17 LRRC32 LRRC75A LRRFIP1 LSAMP LTBP1 LTBP2 LTBP4 LUM LURAP1L LUZP1 LXN LYPD1 LYZ LZTS1 MACROH2A1 MAFF MAGED1 MAGED2 MAN1A1 MAP1B MAP1LC3A MAP2 MAP2K3 MAP3K20 MAP3K7CL MAP4K5 MAPRE2 MARCHF6 MARCHF7 MARCKS MARCKSL1 MARVELD1 MATN3 MCAM MCC MCM7 MDFIC MDK MEF2C MEF2D MEST METRNL MFAP2 MFAP4 MFAP5 MFGE8 MFSD1 MGAT1 MGLL MGP MIB1 MICAL2 MICOS10 MICOS13 MICU1 MID1IP1 MIDEAS MINDY2 MITF MMP11 MMP14 MMP2 MMP23B MMP28 MMP9 MOB3B MOCS1 MPG MPRIP MPZL1 MRC2 MRFAP1 MRGPRF MRPL34 MRPL36 MRPS7 MS4A6A MSRB3 MT-ATP6 MT-ATP8 MT-CO1 MT-CO2 MT-CO3 MT-ND3 MT-ND4L MT-ND6 MT1E MT1M MT1X MT2A MTDH MTHFD2 MTPN MTUS1 MXI1 MXRA5 MXRA7 MXRA8 MYADM MYC MYDGF MYH11 MYL9 MYLIP MYLK MYO1B NAA20 NAB1 NACA NAGK NAMPT NARS1 NBL1 NCK2 NCOA7 NCOR2 NDN NDRG2 NDUFB10 NDUFC2 NDUFS6 NES NET1 NEURL1B NFASC NFATC1 NFATC2 NFIA NFIC NFIL3 NFYB NID1 NID2 NINJ1 NISCH NKD2 NMD3 NNMT NOTCH1 NOTCH2 NOTCH3 NOX4 NPC2 NPDC1 NPNT NR2F1 NR2F2 NR4A1 NR4A3 NRARP NRGN NRP1 NRP2 NTM NUAK1 NUCLEOLIN NUDT4 NUPR1 NXN OAF OAZ2 OCIAD2 OGA OLFML2A OLFML2B OLFML3 OMD OR51E1 OSBPL8 OSMR OSTC OSTF1 OTUD1 P3H1 P3H3 P3H4 P4HA1 P4HB PABPC1 PACSIN2 PAG1 PALLD PAM PAMR1 PAPSS1 PARD6G PARM1 PARVA PAWR PBX1 PCBP1 PCBP2 PCDH7 PCLAF PCOLCE PCSK1N PCSK5 PDCD4 PDE1A PDE3A PDE5A PDGFA PDGFC PDGFD PDGFRA PDGFRB PDGFRL PDK4 PDLIM1 PDLIM2 PDLIM3 PDLIM4 PDLIM5 PDLIM7 PDPN PDZRN3 PEAK1 PEAR1 PEBP1 PELO PERP PGF PGK1 PHAX PHF14 PHLDA1 PHLDA2 PHLDA3 PHLDB1 PIK3R1 PIM3 PKDCC PKIG PKM PLAAT3 PLAC9 PLAT PLAU PLAUR PLCE1 PLEC PLEKHG2 PLEKHH3 PLIN2 PLN PLOD2 PLP2 PLPP1 PLPP3 PLPP4 PLS3 PLSCR1 PLSCR4 PLTP PLXDC1 PLXDC2 PLXNC1 PLXND1 PMEPA1 PMP22 PODN PODNL1 POGLUT3 POSTN PPDPF PPFIBP1 PPIA PPIC PPM1L PPP1CC PPP1R12A PPP1R12B PPP1R14A PPP1R15A PPP4R3A PRDM1 PRDX5 PRELP PRF1 PRICKLE1 PRKG1 PROCR PROS1 PRR16 PRRX1 PRRX2 PRSS23 PRXL2A PSD3 PSMA7 PSME2 PTEN PTGER3 PTGFRN PTGIR PTK2 PTK7 PTMA PTMS PTP4A3 PTPN14 PTPRD PTTG1IP PUF60 PWWP3A PYCR1 QSOX1 RAB13 RAB23 RAB31 RAB34 RAB6B RAI14 RAN RANBP1 RANBP2 RAP1B RAP2A RAPH1 RARRES1 RARRES2 RARS1 RASD1 RASD2 RASGRF2 RASL11A RASL12 RBBP6 RBBP7 RBIS RBMS3 RBP1 RBPJ RBPMS RCAN2 RCN3 RCSD1 REL RERG REV3L RFLNB RFNG RGCC RGS16 RGS2 RGS5 RHOB RHOBTB3 RHOC RHOG RHOQ RIN2 RNASEH2C RNASET2 RNF144A RNF152 RNF217 RO60 ROCK2 ROR2 RPL13A RPL15 RPL27 RPL27A RPL28 RPL35 RPL37A RPL41 RPLP0 RPLP1 RPS10 RPS11 RPS16 RPS17 RPS2 RPS20 RPS26 RPS3A RPS5 RPS7 RPS8 RRAD RRAS RRM1 RRM2 RSU1 RTF2 RTL8C RTN4 RUFY3 RUNX1 RUNX1T1 RUNX2 S100A10 S100A11 S100A16 S100A3 S100A4 S100A6 S1PR3 SAMHD1 SARS1 SASH1 SAT1 SBDS SCAMP2 SCARF2 SCG5 SCIN SCUBE2 SDC1 SDC2 SDC4 SDCBP SEC23A SEC24D SEC31A SELENOW SEM1 SEMA3C SEMA5A SEMA5B SEPTIN10 SEPTIN11 SEPTIN2 SEPTIN4 SEPTIN7 SEPTIN8 SERINC5 SERPINB1 SERPINE1 SERPINE2 SERPINF1 SERPING1 SERPINI1 SERTAD1 SESN3 SETBP1 SFRP2 SFRP4 SFT2D2 SGCD SGCE SGIP1 SGK1 SGMS2 SH3BGRL3 SH3BP5 SH3D19 SH3PXD2A SH3PXD2B SHFL SHISA2 SKIL SLC12A2 SLC16A3 SLC22A17 SLC25A3 SLC25A36 SLC25A5 SLC25A6 SLC39A13 SLC44A1 SLC66A3 SLC6A6 SLC7A2 SLCO3A1 SLIT2 SLIT3 SMAP2 SMDT1 SMIM3 SMOC2 SNAI2 SNCG SNED1 SNX9 SOCS1 SOCS2 SOCS3 SOD2 SOD3 SORBS1 SORBS3 SORT1 SOX4 SPARC SPARCL1 SPATS2 SPATS2L SPHK1 SPIN1 SPOCK1 SPON1 SPON2 SPP1 SPRED1 SPRY1 SPRY2 SPRY4 SPSB1 SPTAN1 SPTBN1 SPTLC1 SPTSSA SRGN SRPK2 SRPX2 SSBP4 SSC5D SSNA1 SSPN SSR2 SSR3 SSRP1 SSTR2 STAT2 STEAP1 STEAP2 STEAP4 STK4 STMN1 STOM STOML2 STRA6 STX18 STX4 STXBP5 SUGCT SUGT1 SULF1 SULF2 SUSD2 SVIL SYNC SYNDIG1 SYNPO2 TACC1 TAFA5 TAGLN TAGLN2 TANC2 TARS1 TAX1BP1 TBC1D1 TBX2 TCF12 TCF4 TCIM TEAD1 TENM3 TENT5A TES TESC TFF3 TFPI TGFB1I1 TGFB3 TGFBI TGFBR1 THBS1 THBS2 THY1 TIMP1 TIMP2 TIMP3 TINAGL1 TIPARP TK1 TLE5 TLN1 TLN2 TM4SF1 TMED9 TMEM119 TMEM158 TMEM165 TMEM263 TMEM43 TMEM45A TMEM47 TMEM74B TMEM87A TMEM98 TMSB4X TMTC1 TNFAIP3 TNFAIP6 TNFRSF12A TNFRSF19 TNFSF10 TNS1 TNS2 TOP2B TP53I13 TPBG TPGS1 TPM1 TPM2 TPM3 TPM4 TPPP3 TPST1 TRIM59 TRIO TRPC6 TRPV2 TSC22D1 TSC22D3 TSHZ2 TSKU TSPAN4 TSPAN9 TSPO TSR3 TTC3 TUBA1A TUBA1B TUBA1C TUBB TUBB2A TUG1 TUT4 TWIST1 TXN TYMP TYMS UACA UBA2 UBALD2 UBE2R2 UBL3 UBTD2 UBXN1 UCHL1 UGCG UNC5B UQCRB UQCRC2 UQCRH UTRN VASP VAT1 VCAM1 VCAN VCL VEGFB VGLL3 VGLL4 VIM VMP1 VSNL1 VSTM4 WASL WBP1L WDR83OS WDR86 WNT2 WNT5A WWTR1 YBX1 YBX3 YPEL2 YPEL5 YWHAZ ZBED1 ZBTB16 ZBTB20 ZC2HC1A ZCCHC14 ZCCHC24 ZEB1 ZEB2 ZFHX3 ZFHX4 ZFP36 ZFP36L1 ZMIZ1 ZNF207 ZNF331 ZNF469 ZNF503 ZNF521 ZNF644 ZNF703 ZNHIT1
Column: 12943_2022_1596_MOESM23_ESM.csv--gene
Caption: major clusters, and all of them expressed the fibroblast marker ACAT2 (Fig. 7A-D, Table S**15**)  Additional file 23: Table S15

Paper: PMC9214989 (part 2 of 3)
